Paper: PMC3806867 (part 1 of 2)
Gene lists read by software from the paper's tables and supplementary files (Rummagene). Names were converted to human gene symbols, whatever the organism studied; row order is not kept.

Column: pone.0077232.nxml--Top_5_upregulated_genes_compared_to_xenografts
Caption: was also high in xenografts, it was still markedly higher in polyHEMA (Figure 6, **Table 2**)  Top five differentially expressed genes compared to 2DCLIC3LOC100008589CLDN7ITGB4WNT5BID1GPRC5ANDUFB9SFNKISS1AXLMARCH4FJX1MT1AMT2ACALB2ALDH1A3LOC100134265RARRES1
Genes (9): LXN, LCN2, ALDH1A3, CXCL8, TOX2, RARRES1, ID1, CALB2, S100P

Column: pone.0077232.nxml--Top_5_downregulated_genes_compared_to_xenografts
Genes (8): PMEPA1, VIM, COL5A1, IFIT1, TGFBI, MX1, APOE, TAGLN

Column: pone.0077232.nxml--Top_5_upregulated_genes_compared_to_2D
Genes (18): IFIT1, EIF3E, IFI27, STAT1, APOE, OAS2, HLA-B, HSP90AA1, RIOK3, CXCL8, TTC3, NCOA7, MX1, NUFIP2, CSE1L, FOSB, COL5A1, VIM

Column: pone.0077232.nxml--Top_5_downregulated_genes_compared_to_2D
Genes (17): CLIC3, CLDN7, ITGB4, WNT5B, MT2A, KISS1, CALB2, FJX1, SFN, MARCHF4, MT1A, RARRES1, ID1, NDUFB9, ALDH1A3, AXL, GPRC5A

Column: pone.0077232.s004.xlsx-VENNTURE_gene_list_UP-1
Caption: shared 515 up/downregulated genes with the xenografts compared to the 2D cultures (Figure 4B, **File S4**)  Commonly up- or downregulated genes in each model. Sheet 1: VENNTURE image of downregulated genes compared to 2D expression. Sheet 2: VENTURE gene list of upregulated genes compared to 2D. Sheet 3: VENNTURE gene list of downregulated genes compared to 2D. Sheet 4: VENNTURE place code.(XLSX)  Click here for additional data file
Genes (189): TMPO, USP38, DLD, INTS10, UTP11, TRA2B, CDC14A, TAF5, UBA5, CACYBP, IPO5, LYRM2, MRPL1, DDX46, NSRP1, DLAT, TIMM21, RAD54B, DCUN1D3, DDX47, PHACTR2, LARP1B, HNRNPA1, PTRH2, PSMD6, KITLG, ATP5PB, ZNF146, RRM1, UTP23, CHUK, ATL2, RFC3, PCNA, CDKN3, PARP1, PSMC1, ASF1A, TFAM, MLKL, BZW1, DCUN1D1, PSMD14, SH3GLB1, FAM91A1, SAR1B, ORC2, MRPL3, OTUD6B, CANX, AGPAT5, CDCA7, PRIM1, ORC5, CRY1, SF3A3, GTF2F2, DNAJC9, NOC3L, E2F3, SRFBP1, PAK1IP1, SAAL1, VDAC3, PRIM2, RBM39, ISCA1, NAA50, SLBP, CHEK1, SPRTN, IDE, TCP1, PNN, FBXO28, TTC27, GTF2H1, PCGF6, KIF18A, MAD2L1, TRIB1, MTDH, NUP88, LSM1, RRP15, TEX10, KNSTRN, CDCA2, THUMPD2, TEX30, ZNF207, CCDC138, PIAS1, MRPL47, HNRNPH1, GSPT1, MTO1, HSPA8, MTREX, PSMA1, UPF3B, KDM6A, WDCP, LDHB, PHAX, SRP19, HSPA9, QPCT, CENPN, CNOT7, ABLIM1, SRSF3, MNS1, SNRPA1, SMC2, HNRNPA2B1, ATAD1, RFC4, CHORDC1, PLEKHF1, KATNA1, LRPPRC, EXOSC9, GPD1L, MAK16, NETO2, NSUN2, NAA25, EIF3J, RPE, DHX9, POLQ, TAOK1, INTS13, ARL5B, RAP1GDS1, RPL21, PPM1D, DKC1, QTRT2, POLE2, OSTC, EXO1, HIBCH, MRPL50, SUPT16H, NOL11, G3BP1, CDC26, ABCC4, HSPE1, TFB2M, ZNF480, UBTD2, NUF2, UTP6, SPDL1, GCLM, LLPH, NCAPG, RIOK2, LBR, MRPL39, XRN2, CCNE2, PBK, RAN, RBM34, WDR12, ODC1, MMADHC, RPL5, PUS7, MCM10, FABP5, NEK2, SRSF1, EEF1E1, KPNA2, NOP56, GMNN, PTPN2, ETF1, ME1, ZNF800, SEH1L, HDIP1, TBC1D15, COPS3

Column: pone.0077232.s004.xlsx-VENNTURE_gene_list_UP-2
Genes (132): BCAR3, TANC1, NUMB, ING2, LIMCH1, SNX30, TBC1D23, SENP6, AGTPBP1, KCNMA1, USP34, CLIP4, HEATR5B, JARID2, PCNX1, ASH2L, ANKRD13A, KLF9, CCNG1, ZNF667, ACACA, SETD3, MRPS9, CCSER2, CXorf38, PRICKLE2, TYW3, TP53BP1, SH3KBP1, C2CD2, NR2C1, SMAP1, TMEM131, MPDZ, RPL37, MCCC1, FRMD4A, ITCH, IFTAP, SS18L1, MTM1, PHF21A, PRDM4, FOXO3, DENND11, PAPPA, AHCYL1, ALDH1A3, KDM3A, RLF, PHLDA1, NT5E, LEMD3, UTP25, SIN3A, BKGD, YES1, CSRNP1, COG3, COG6, ATOSA, LTA4H, SEC24B, ZC3H11B, MKRN1, DOCK11, ALDH9A1, PRRG1, AKIRIN1, GARRE1, CCDC25, ANKRD28, AKAP13, HEATR5A, SQLE, YEATS2, SUGP2, ADIPOR2, SCD, GFPT1, ALDOC, GLUD1, UBR2, SNX16, HIF1A, PHACTR4, C2CD5, AHNAK, FNIP1, ZNF525, ECPAS, TCF12, NIPSNAP1, GBE1, FGD6, FMNL2, RAB8B, CRKL, MYO6, CAMLG, ASPH, SCP2, GLS, ZNF770, TLK2, KMT5B, METTL5, ANAPC1, ITGA2, SP1, ZC3H7A, AFF1, CDC40, FBXL20, IBTK, MOXD1, TMEM41B, USP10, MCFD2, STK39, OSBP, PCCA, INSIG1, ADAM17, TANK, TSC22D2, ZFAND1, POU2F1, ASB3, SC5D, SSH2, RGS20

Column: pone.0077232.s004.xlsx-VENNTURE_gene_list_UP-3
Genes (9): LMTK3, S1PR3, PADI4, CDH10, MECOM, TSC22D3, CTSC, UGT2B7, PFKFB4

Column: pone.0077232.s004.xlsx-VENNTURE_gene_list_UP-4
Genes (54): TMOD1, ATP6V1G1, GABARAPL1, PATL1, UBE2H, PSMB9, INPP1, SHISA5, CASP1, NUB1, SCNN1A, TSPAN31, CLDN1, CHMP1B, CASP4, ADGRF1, TINCR, CEBPD, PTPN20, RHPN2, C3, TRIM31, NECTIN4, EPCAM, ANKFY1, OLR1, H2BC12, OTUD1, PPM1H, CYP26A1, RNF149, PFKFB3, INSYN1, BTN3A1, IFI16, TMC4, TLE6, GNE, IDUA, UBQLN2, TAP1, CXCL10, CGN, A4GALT, ACKR3, AKR1B1, SYBU, GATM, ZFYVE26, NCK2, HLA-C, PPIC, XAF1, MUC16

Column: pone.0077232.s004.xlsx-VENNTURE_gene_list_UP-5
Genes (309): PRSS23, VCL, RNF13, XPR1, TRIL, PIP4K2B, PTER, SETMAR, PDE7A, DPY19L1, FARSB, TTC14, VPS36, TNFRSF19, VIM, ZNF260, CASP14, ADAM10, TGFBI, EXO5, EFHD1, YAP1, COL17A1, TRAF5, HNRNPA2B1, ANKRD50, NEK7, WASHC3, SMN1, BAMBI, SMIM19, ITFG1, CMTM6, AADAT, FHIP2A, CAP1, SEMA3E, MAP1B, AGAP4, CAPN7, SH3PXD2A, SLCO2A1, PDGFC, PIK3R2, DST, CTNNB1, TUBB3, TAGLN, COL4A5, ZNF33B, ZKSCAN1, PON2, SPTLC1, APPL2, PKD2, ZNF83, UPF3A, CILK1, ZNF682, ZNF786, LMBR1, PLAU, CWC15, FSTL1, SPARCL1, PBX3, ZNF514, PRUNE2, MEOX1, RNF182, MRFAP1L1, CDH1, ZNF577, TCF4, NINJ2, CHURC1, USP14, PDLIM1, MMGT1, AGAP6, AASDHPPT, CEP63, KCNK12, SEPTIN11, PRAG1, CMTR2, CCDC191, CRYAB, SMYD2, RIMOC1, KLHL12, SULT1A1, AHNAK2, FAT1, TRIM13, CYTH2, MFSD6, CAV1, ZNF613, SERTAD4, HNRNPH3, YRDC, RBM33, DNAJC15, COL7A1, MIGA1, BAZ2B, ZNF84, ARSD, ADGRF5, CCBE1, TUBB2B, CRIP2, TEX9, MFAP5, RRAGB, GPATCH2, APCDD1L, DECR1, TRAK2, ZNF320, ROCK2, ZNF160, ALPK2, BTBD1, BLOC1S6, BTAF1, MKX, ATP6V1C1, KRT6A, TUBB2A, TCEAL4, UGGT2, LARP7, BMPR2, HNRNPU, TCEAL8, ECHDC2, EXOC1, DCBLD2, USP49, DPYSL3, B3GALNT1, PDCD6IP, BMP7, PRICKLE1, MXD4, SNAI2, CYTH1, APOE, KRT17, ATP9A, GRAMD2B, TEX2, KIDINS220, NR2E3, GOLIM4, SLC39A10, LOX, ANKRD49, AKTIP, ITGB6, TTLL3, ZNF558, SPECC1L, ORC3, TFAP2C, TMOD3, BAG5, ZNF91, CAPRIN2, RBM5, DUS4L, CCDC50, GOLT1B, SMARCA2, LAMA3, DCN, SFR1, SRSF5, TLE4, CD36, CDH2, ARL14EP, GAS1, GORAB, TP63, CCDC92, TDP1, PCMTD2, GALNT11, CCDC174, SLC30A5, PARVA, TMEM267, FAM13B, ZNF322, EID2B, MAP1LC3B, CMKLR2, PPP1R21, ZNF627, AGL, ADNP, LFNG, RDH14, ZNF512, SYNC, SPTBN1, MMUT, HEXB, MSLN, SLK, EPM2AIP1, HACD2, CTPS2, ENDOD1, TMEM64, SHTN1, NRDC, FYTTD1, DCLRE1C, ICA1, GUCY1A1, VTCN1, ANXA8L1, DPYD, THBS1, TSPAN9, EDN1, CFAP74, MAN2A1, RASSF2, C1orf115, KANK4, EFEMP1, TM7SF3, ZNF738, NAB1, CEP19, GK5, TSC22D1, CATSPER2, COL5A1, PPP1R3C, ZNF25, CDR2L, MXRA5, PTPRK, TGOLN2, AKAP11, MGP, ZC2HC1A, LZTFL1, CBLB, SLC29A4, PILRB, CROT, CTSV, IVNS1ABP, C6orf62, LTBP2, PCDH18, STXBP6, SPARC, RDX, YWHAQ, TTPAL, LUZP1, PERP, PPP1R14C, RIMS2, N4BP2, MTMR9, WNK1, UBP1, FNBP1L, SYAP1, COX20, ASAP2, DKK3, CA2, RECQL, XPC, MFGE8, FIBCD1, ENC1, PALLD, NNT, AMT, ZNF302, RBM6, REEP3, IRX3, KLHL9, GNPTAB, PLEKHF2, PAPSS1, NUBPL, SH3D19, ACTR3, PPM1A, PTPRR, PMEPA1, NUAK1, CREB3L2, ZNF483, TNC, AP4E1

Column: pone.0077232.s004.xlsx-VENNTURE_gene_list_UP-6
Genes (168): PPM1B, SDE2, CENPE, ACAT1, PLS1, IL13RA2, MYCBP2, RSL1D1, EIF5B, ZBTB43, LARS1, TBC1D31, KIF14, ENOPH1, ARL14, VIRMA, GTF2E2, SCML1, ZC3H12C, MTFR1, METAP1, UBE3C, SYF2, ELOVL6, RSRC1, PKP2, PRC1, SLC25A24, CSTF3, ELL2, SLC38A1, PHKB, ZNF823, CPEB4, WDR75, BUB3, HSPA4, RPF2, UBR5, SOCS5, RPS6, NRIP1, MASTL, DNAJB6, PAICS, GTPBP4, FAM117B, SLC38A2, CGAS, SINHCAF, PPARG, ACAP2, YOD1, EIF5, GMPS, ASCC3, B3GNT2, CHD1, EFNA1, UGCG, NUP160, UAP1, MTPAP, PRKDC, RIPK2, ZNF277, RPRD1A, RPAP3, CBX3, TARS1, ASPM, RABGGTB, KIF20B, MTAP, ACER3, BUB1, PPAT, CLEC2D, BRIX1, CDC14B, HAPSTR1, CRLF3, MELK, ANKRD10, SLTM, SMS, UBE2D3, IFRD1, CEP20, NUP153, TIPARP, DDX10, ZNF286A, GNG10, MIMS1, STT3B, STIL, NUSAP1, ARIH1, TNFAIP3, HSPA14, POLA1, KLHL8, RPL7, UBA6, SGO1, DNAJA2, RPL17, PPTC7, UIMC1, RAD51AP1, NAMPT, RPL6, FOSB, NUCLEOLIN, TP53BP2, CASK, ANKRD17, OAT, TFRC, FOXJ3, TRMT11, NACA, MORF4L2, IREB2, PUM3, HPRT1, NSA2, WDR43, CKAP2L, EZH2, CDK7, PCMT1, ZNF165, ITPRID2, LRRC58, UCHL5, EIF4B, ATP23, BMS1, KNTC1, C8orf76, MRPL13, ANKRD12, SARNP, FAF2, HEATR1, ETFA, SNRPB2, ERI1, RPS3A, STRN3, LYPLA1, CDR2, BAZ1A, SLC25A36, PCF11, BCCIP, AMD1, TENT4B, DDIAS, HMGCR, PARPBP, SIX4, LACTB, IL1RAPL1, LYAR, CUL1

Column: pone.0077232.s004.xlsx-VENNTURE_gene_list_UP-9
Genes (37): CDV3, SLF2, HNRNPK, POGLUT1, DDX55, THUMPD1, NUP54, STAG1, NUDT21, EFNB2, MOB4, MYNN, GDI2, MORF4L1, TSNAX, CCZ1B, NBN, HAT1, ZMPSTE24, BMI1, PRPF40A, SRP72, DENR, RRM2, CEP15, PSMD12, KPNA3, ZNF614, RRM2B, COMMD10, PRNP, GGH, TOMM70, RMI1, COMMD8, DNAJC10, PHF20L1

Column: pone.0077232.s004.xlsx-VENNTURE_gene_list_UP-12
Genes (167): GTF2I, ERO1A, ARL16, SLC35A1, PNPT1, LRRFIP1, DIAPH2, FILIP1L, ERCC5, CDK5RAP2, C21orf58, CDC16, ERAP2, SLC25A43, RESF1, KCNH6, FSCN1, KCTD20, CPD, IL10, MMD, DDX42, ABCA1, ZNF451, KLHL20, ZNF430, ARFGAP3, SPIRE1, CYBRD1, CDK19, GOLGA5, CRCP, QRFPR, SHCBP1, ZNF14, OSBPL1A, FBXO33, ZNF652, KLF11, ARB2A, TTC17, BBS2, SEPTIN10, MAGT1, CDAN1, MON2, PCYOX1, CNOT8, ADD3, DENND4C, METTL21A, ERLEC1, MBD4, HNRNPDL, ZNF69, FMC1, POFUT1, KLHL7, AK3, FBXO32, BLZF1, SPIN1, ASAP2, TCFL5, DNAJC24, IL18, OXTR, KLHL42, RAB5A, UBXN2B, ZNF394, IQGAP1, CCDC125, CCDC91, EIF2AK4, ABRAXAS1, AKR1D1, CHD9, ANO6, IARS2, ITGAV, RBL2, RASA1, WDFY1, LRRFIP2, HSD17B7, SNRK, POGLUT3, ANKRD30B, DTWD2, REV1, CUL4B, ABI1, PPP3CB, SHROOM4, NLRP8, ATM, KIFAP3, MYO9A, RNF103, BASP1, AHR, CNN3, THOC2, HYPK, INSIG2, MYOF, VPS8, TUT4, OPA1, PPP2R3A, CSNK1G3, NIPSNAP2, FBXL5, BNIP3, COPA, PYGL, SUCLG2, CGGBP1, PRRC1, PTPN12, CNOT6, ST13, ZNF486, LILRB3, EXTL2, ZFP90, ITSN1, TMEM154, EDEM1, PPP1R2, CAV2, GOLGA8B, SLMAP, ARHGEF7, RPL7L1, NIPBL, GOLGB1, XRCC2, RAX2, SEC31A, FHIP2A, ARFGEF1, RBM17, SCAF11, FAM133A, AIRE, HIBADH, NFIA, PAK2, OCIAD1, RAB22A, ZFC3H1, PDCD4, CCNI, DDX51, IGF2BP3, LMOD3, DUSP19, HMGN4, GNS, ACAD11, CHRNA5, MAP4K4, KYAT3, CRBN, GRIPAP1

Column: pone.0077232.s004.xlsx-VENNTURE_gene_list_UP-13
Genes (108): RTP4, MUC1, LCN2, TMEM140, TPD52L1, AKR1C3, B4GALT5, RNF114, MYD88, TRIM22, PLSCR1, HLA-DMA, AKR1B10, ACSL5, HLA-A, SLC11A2, ID3, H2AC18, TRIM5, TRANK1, KCNF1, PPT1, HLA-F, SHFL, LMO2, PDZK1, ZNFX1, UBE2L6, WARS1, SAMD9L, LGALS9, HLA-E, H2BC21, RASGRP3, MANBA, DHRS2, IL18R1, AKR1B15, BTN3A2, CMPK2, NEDD9, HSPA2, HERC5, DAPK1, GLRX, LAP3, TNFSF10, ALOX5, PLAAT2, PSMB10, S100P, S100A9, TJP3, KLK7, BCAS1, APOL2, RNASEL, ISG20, FGD3, SMIM14, USP18, CCL22, FOS, PRR15L, MUC20, AKR1C4, PSME2, AKR1C2, DHRS9, COXFA4L3, PLCG2, CYP2J2, CYB5A, PSCA, TSKU, CEBPA, GBP4, BCL2L13, HTATIP2, FTH1, GLB1, IFI35, BPGM, BST2, H1-0, RIGI, ZNF750, PARP10, G6PD, SLC15A3, PARP12, APOL3, CTSL, RBM47, ATP6V1B1, FZD4, HFE, SMPDL3A, MXD1, CDKN1A, ELF3, HSH2D, IFNL1, NQO1, TESK2, FYB1, IL1RN, IGFBP3

Column: pone.0077232.s004.xlsx-VENNTURE_gene_list_UP-14
Genes (12): SOX4, HSD17B4, HNRNPH2, P4HA1, PIK3R1, CAT, TGFBR2, ARMCX3, MIMS2, SLC2A10, PHYH, SPPL2A

Column: pone.0077232.s004.xlsx-VENNTURE_gene_list_UP-15
Genes (12): ERP27, COL12A1, ADM, MARCKS, BIRC3, DEGS1, COA5, BHLHE40, ARID5B, CITED2, ARPC5, IGFBP5

Column: pone.0077232.s004.xlsx-VENNTURE_gene_list_UP-17
Genes (7): EPCAM, PLCL2, MAP3K8, CXCL8, STX3, CDS1, BCL6

Column: pone.0077232.s004.xlsx-VENNTURE_gene_list_UP-18
Genes (423): CSPP1, CCDC6, CALM2, CDK6, EIF4G2, HSDL2, ANKIB1, IARS1, THOC7, XPOT, RSRC2, JAK1, CXADR, NAE1, AZIN1, SLC25A46, MICU2, PAPOLA, MLLT10, GNG12, TRIM37, HMGCS1, CLK1, TOPBP1, DENND5B, ITGB1, LAMTOR3, RPL22, PSMC6, DMC1, GPX8, TAF1B, UBASH3B, RWDD1, CCDC14, FKBP14, CCT2, TVP23B, RAB3GAP1, ZNF823, RSPRY1, GLO1, ANKMY2, GAPVD1, NMD3, PDHX, MRPS10, DDX18, FRMD6, MBNL1, METAP2, RO60, FBXO11, CCP110, PPP1CC, DSG2, GTF3C3, VPS41, RNMT, ACBD3, PDLIM5, KLF10, MATR3, SCYL2, GLCE, ELF2, CPSF3, KIF23, KTN1, RARS1, PPFIA1, NME7, SNX10, DARS1, ZNF544, UBE2J1, CPNE8, SRP54, CNOT1, SPAG9, SRPK1, RAD23B, CREBRF, ACSL4, MSMO1, MTRF1L, PHIP, FAR1, LPP, ZNF615, UBLCP1, FBXO5, LUC7L3, MOB4, DDX21, NUP107, EML4, TUT7, UBE2Q2, CAB39, RHOT1, HMMR, DHX29, DOCK7, UBQLN1, FERMT2, TMEM17, AP1G1, BTBD10, ARHGEF3, FBXO21, PIGA, SLC35F5, DYRK1A, WDR26, CNBP, VEZT, NUP205, UBE3A, SCAMP1, FXR1, DHX36, HSD17B12, AFF4, RAB11FIP2, CEBPZ, ARHGAP21, MKKS, HSPD1, ABRAXAS2, PNISR, XPO4, CUL5, NT5DC1, FUBP3, DESI2, GABPB2, XRCC5, H3-3B, NKTR, DDHD2, PSMC2, TMED7, RNF14, DEK, ATP2C1, THAP12, TRIM33, DPM1, ZYG11B, DDX59, GMFB, MAP3K7, ATG12, MYH10, RAB3GAP2, DSTN, GASK1B, ADK, MAP2K4, REXO2, MIER1, MARCHF7, COPB2, OXR1, NOL8, CTNNAL1, COA8, CSE1L, PAXBP1, CEP192, CUL2, AP3B1, SON, MAOA, TSC1, GPR180, DBT, KPNB1, SETD2, SLC16A12, CREB1, HECTD1, GGPS1, YTHDC1, PSMD1, CUL4A, TAF2, CAP2, ADSS2, MED1, PRKAA1, ZMYND11, PLK4, EIF3H, RB1CC1, RP2, CKAP5, SMG1, POLR2B, GNL3, ARHGAP12, SCOC, LTN1, CPNE3, ZFP91, ABITRAM, USP9X, BNIP2, SMAD5, MAPK6, CALD1, SSB, MTIF3, HOOK1, PPIL3, ARPP19, GGNBP2, ZC3H15, KBTBD2, DDX1, CETN2, FBXO3, CCT6A, OGT, PRDX3, DHX40, PTPN11, LPIN1, WASL, XPO1, RAB23, CEP70, PPP4R3B, TOP2A, HNRNPR, PUM1, MTIF2, MBNL2, RALB, PWP1, STK3, C9orf78, SKIC3, VPS4B, SLC44A4, DERA, DHX15, CCNC, MMADHC, GRSF1, CLDND1, ZFR, NUP133, ASAP1, DLGAP5, MAP3K20, RIDA, RAP2A, RAD21, TTK, CHMP2B, SMC4, UGP2, USP1, U2SURP, TMEM245, TOR1AIP1, MTPN, PHF3, KIF5B, NOP58, DENND10, RCN2, BCLAF1, PSME4, NFIB, ABCE1, NSA2, HSPH1, ANLN, SCRN1, RPS6KB1, ZZZ3, VTA1, ARID4B, ERRFI1, COPB1, JMJD1C, HLTF, SELENOT, HMGN1, ATAD2, EHBP1, MAPRE1, COPS5, USP16, CCDC59, ATP6V1D, ZNF816, BBOF1, NUCKS1, FEM1C, MKLN1, ZFAND5, EIF3M, ZNF549, CLIP1, PPP2CA, NAP1L1, PCNX4, TWSG1, RXYLT1, HIGD1A, ASXL2, SERP1, INIP, ZWILCH, RFX7, GJC1, IQCB1, SF3B1, BTG3, IGF2BP2, GNA13, ACTL6A, SDAD1, GNL2, ANAPC13, RBMS1, TDG, EIF2S3, EBAG9, RAI14, DDX3X, BIVM, EPRS1, WAC, SLU7, RBBP4, CRYZ, PRMT3, COPS4, CCDC93, INTS6, DDX50, MCMDC2, HNRNPH1, NSMAF, KHDRBS1, GTF3A, UBE2V2, PCM1, NUFIP2, ARPC3, C2orf69, TNPO1, CCT8, AHCTF1, RYK, TMF1, ARMC1, HDAC2, MSANTD4, CWC27, SERTAD2, KIF11, SCFD1, KAT6A, CERS6, TRIM44, PGRMC1, EIF2A, LSM14A, CCDC34, PCNP, PUM2, LILRB1, CEP135, LANCL1, SERBP1, STX6, RYBP, VBP1, ACAP2, PPA1, MAPK9, RBM25, ACSL3, PPP2R5E, XTBD1, PDCD10, TOMM20, CLIC4, USO1, SET, NIFK, KCTD3, WRN, NFAT5, MPHOSPH10, DSE, PAFAH1B1, SOCS4, MTERF3, CEP55, UBL3, OXSR1, KPNA4, MCM8, NCOA3, MSH6, CHN1, MCM6, RSL24D1, NDUFS4, LIMS1, ASNSD1, SLC25A51, URI1, PTPN4, ALCAM, LTV1

Column: pone.0077232.s004.xlsx-VENNTURE_gene_list_UP-20
Genes (48): PIK3CB, RGPD8, SRP14, PSMA3, TOP2B, PRKAR1A, CNOT2, G3BP2, PLPBP, DYNC1I2, ACTR2, NCKAP1, PLOD2, GPBP1, ZNF148, DYNLT3, UBA3, EIF3E, YME1L1, DCAF6, HPS3, BBX, AIDA, TCEA1, TCEAL9, NBPF10, ADAM9, NET1, SDCBP, ARCN1, ZNF217, HSP90AA1, ARL6IP1, REEP5, ARL8B, BCAT1, PRRC2C, CCDC90B, PURB, NCBP2, FAM111A, HSP90B1, YWHAZ, UFM1, PLS3, UPF2, DYNC1LI2, UEVLD

Column: pone.0077232.s004.xlsx-VENNTURE_gene_list_UP-22
Genes (24): BIRC2, NCK1, CEBPG, SIAH1, RAB3IP, HSBP1, LRRC1, KLF6, RABGAP1, ZRANB2, SUZ12, TMED5, GHITM, RALA, PDE4C, RND3, RBBP8, FAM107B, TCAF1, DNAJC28, SPTY2D1, CCNL1, CRK, CALM1

Column: pone.0077232.s004.xlsx-VENNTURE_gene_list_UP-23
Genes (8): NDFIP2, ANGEL2, CIAO1, ESYT2, STX16, FAM149B1, DAPP1, PLEKHA1

Column: pone.0077232.s004.xlsx-VENNTURE_gene_list_UP-25
Genes (8): LXN, RAB11FIP1, TXNRD1, UGT1A6, NFKBIA, IRF1, CYP1B1, ZFAND6

Column: pone.0077232.s004.xlsx-VENNTURE_gene_list_UP-26
Genes (5): BTG1, RARRES1, SASH1, TFPI, NFKBIZ

Column: pone.0077232.s004.xlsx-VENNTURE_gene_list_UP-27
Genes (10): NBPF20, PATJ, SNAP23, PPA2, MARF1, DSP, PAM, OSGIN2, PICALM, BNIP3L

Column: pone.0077232.s004.xlsx-VENNTURE_gene_list_UP-29
Genes (106): PLIN2, FNBP4, IDH1, RAB10, TENT5A, TUG1, JADE3, TBK1, ELF1, ARL1, ATP6V1A, EIF4A2, DDX5, RHOBTB3, LYN, USP24, ARL6IP5, SPATS2L, VPS26A, DNM1L, ANXA1, CREG1, OGA, ATP6AP2, ZC3HAV1, RIOK3, WWP1, CLINT1, OSBPL9, HPS5, FNDC3B, TACC1, PTP4A2, PARP4, PAIP2, API5, LAMP2, SOWAHC, SRSF6, NT5C3A, SLC30A7, COP1, VPS35, SAT1, CD46, TMEM123, VEZF1, SLC44A1, TMEM87A, CAPRIN1, ARL5A, HACD3, TRAM1, TNFAIP8, PSMA4, ETFRF1, WASHC5, MYLIP, ALDH3A2, CHMP5, SAMD9, NFE2L2, VAV3, TIA1, UBXN4, COQ10B, NCOA7, PJA2, RPL15, RCAN1, PRXL2A, PPP1CB, KDM5B, FNTA, SNX2, ERAP2, FAM217B, PTK2, TAX1BP1, NCOA4, FAM20B, MAL2, HERC4, RHOQ, EIF2AK2, TMEM126B, SRP9, EFR3A, GSDMB, ARGLU1, PTBP3, ZBTB33, GULP1, GTF2B, VAMP7, NCOA1, STK4, NSF, TTC3, GOLGA7, STAT1, KLHL24, AP3M1, YPEL5, RAB31, YWHAB

Column: pone.0077232.s004.xlsx-VENNTURE_gene_list_UP-30
Genes (29): RAB11A, EFCAB14, IL13RA1, SLC66A3, PCMTD1, CD47, IFIT2, CAST, GBP1, SECISBP2, SLC2A3, APPBP2, DHX32, PHF11, CTNNA1, SARAF, SCARB2, TRIM38, WSB1, NDRG1, FEZ2, OPTN, TMED10, SPG11, EIF2AK1, TXNIP, GBP2, TDRD7, RCN1

Column: pone.0077232.s004.xlsx-VENNTURE_gene_list_UP-31
Genes (61): N4BP1, OAS3, PIK3IP1, IFIT3, SH3BGRL, HERC6, H2BC5, ADAR, CDKN2B, STAT2, PLAAT4, IFITM3, B2M, SPRR3, UBA7, ZBTB20, ALDH3B2, TRIM24, CCL5, HELZ2, GPNMB, ABCC3, IFITM1, IFIH1, IFI6, SP110, SYTL2, IRF9, OAS2, MX1, LAMP3, PARP14, SCPEP1, MAP3K1, PLPP3, ISG15, STC1, SPTSSA, CFB, LMBRD1, IFI44, PARP9, TMEM59, OASL, IFI44L, CD24, OAS1, ITM2B, IFIT1, ZSCAN31, IFITM2, S100A8, DDX60, RSAD2, TP53INP1, MX2, ZNF350, HLA-B, BEX4, H2AC6, IFI27

Column: pone.0077232.s004.xlsx-VENNTURE_gene_list_DOWN-1
Genes (200): SACK1H, HLA-DMA, UBA1, BCKDHA, HSD17B8, P4HTM, NT5C, TRPM4, NMRAL1, NME3, FAM3A, LTBR, CARD19, SNX17, ACCS, FAM234A, SLC75A1, LAMB2, IFITM2, H1-10, KLHDC9, TSC22D3, G6PD, PWWP2B, IFI27L1, TM7SF2, TMEM134, MAGED1, CTXN1, SYNGR1, TADA3, PIEZO1, INPPL1, GSN, LAMP1, SEZ6L2, FIBP, CORO1B, MVP, PNPLA2, DNASE1L1, PPP1R35, PCBP4, ADM2, ITM2C, TMEM42, CDIPT, PTPRF, SH3BGRL3, MXRA7, GAA, TMEM219, SEMA3F, DDR1, VAMP2, PIGO, RFNG, HLA-C, SLC44A2, CERCAM, LRP10, MAPK8IP3, METRNL, C19orf33, FAAP100, SCD5, COPE, RABAC1, P2RX4, SSBP4, XYLT2, MDK, MAPK3, ZFPM1, S100A4, MCRIP1, SPINT1, ATRAID, TIMP2, PLXNA1, TPP1, FAM131A, C12orf76, ZFPL1, PIGQ, GPAA1, KLHL35, LAMA5, TTYH3, PPOX, STXBP2, PYCARD, REX1BD, CD99, MXRA8, NR1H2, MX1, SLC27A1, FAAP20, NCSTN, CTSF, PRDX5, LLGL1, PHGDH, CRELD1, CDH3, SLC20A2, PLD3, PPP1R13L, ACY1, SH3GLB2, CD82, TRAPPC6A, SDF4, CPZ, GPX4, MUC1, PNKP, TMEM120A, SCAP, PLAAT4, FBXO2, QSOX1, AKR1A1, ERBB2, CBS, CYB561D1, ACTR1B, DDIT4, JUP, HELZ2, NAT14, PGLS, SLC50A1, FGFR3, NLGN2, ASS1, BBLN, THEM6, IDH2, SRC, NUPR1, COL18A1, TAPBP, SUMF2, LPAR2, ABCC10, SUN2, PNPLA6, FSTL3, ADCK2, GLB1, SLC2A1, PROM2, RAD23A, FLOT1, CLSTN1, WDR45, CTSB, COQ8B, ARF3, ESYT1, RHBDD2, ZNF696, LCN2, NUCB1, WDR13, UBE2L6, TCIRG1, CTDSP1, PPP2R5B, BMP1, TSTD1, TSPAN9, MYADM, TMC6, SLC41A3, HEG1, TSPAN31, SEMA4B, VPS9D1, OS9, WFS1, S100A11, EDEM2, SIDT2, SHISA5, GSTK1, IRF2BPL, PLXNB1, PGAP6, TNFRSF1A, EFHD1, KIFC2, CAPNS1, EPHA1, TNFAIP1, ABCC3, CAPS, MAP3K11
